Paper: PMC6190873
Source: Rummagene, which extracts columns of genes from supplementary tables. Genes are given as human symbols even where the study used another organism, and not in the table's order.

Column: fendo-09-00600.nxml--Cytokines_pg_mL
Caption: median. This analysis was performed separately for patients with T1DM+AIT and T2DM+AIT (Tables 5, **6**)  Comparison of the cytokine dynamics in groups with different levels of HbA1c reduction in patients with T2DM+AITIFN-ɤTNF-αIL-2IL-6IL-12IL-4IL-5IL-10IL-17
Genes (6): IL4, IL2, IL5, IL17A, IL10, IL6
